Paper: PMC6423600
Source: Rummagene, which extracts columns of genes from supplementary tables. Genes are given as human symbols even where the study used another organism, and not in the table's order.

Column: mmr-19-04-2707.nxml--Unnamed_0
Caption: scores, and pathologic stage, including NOX4, SPOP, BRCA1, BRCA2, SMAD4 and TMED10 (Fig. 5A-D, **Table I**)  Associations between clinical features and expression of NOX4, SPOP, BRCA1, BRCA2, SMAD4 and TMED10GeneNOX4SPOPBRCA1BRCA2SMAD4TMED10
Genes (6): BRCA1, BRCA2, NOX4, SMAD4, SPOP, TMED10
